Paper: PMC7044627
Gene lists read by software from the paper's tables and supplementary files (Rummagene). Names were converted to human gene symbols, whatever the organism studied; row order is not kept.

Column: jba-08-03-40.nxml--Gene
Caption: Table **1**  SNPs investigated with the OpenArray genotyping systemAADACACP1CNR1rs806368CNTNAP2rs2530310rs2530311rs987456COMTrs165728DRD2rs6278GDNFrs3749692rs62360370HTR2AIL1RNIMMP2Lrs17158195rs7795011LHX6rs74370188MAOAMEIS1MIR302ANTN4rs8699SLC6A3rs7732456SLITRK1rs41557622TNF
Genes (17): HTR2A, SLITRK1, MAOA, COMT, ACP1, NTN4, CNTNAP2, LHX6, GDNF, IL1RN, DRD2, MEIS1, AADAC, IMMP2L, SLC6A3, TNF, CNR1
